Gene lists read by software from the paper's tables and supplementary files (Rummagene). Names were converted to human gene symbols, whatever the organism studied; row order is not kept.

Genes (8): CACNA2D1, CTNNA2, DLG2, DTNB, ISX, OCA2, SEMA3C, SOX2
Column: 41380_2022_Article_1475.nxml--Nearest_protein-coding_gene
Caption: Since we restricted our analysis to rare variants (i.e., AF < 0.0**1**)  Top regions based on the burden or SKAT test with p ≤ 5e−06 in the discovery family-based dataset using whole-genome scanP valueDTNBCTNNA2SOX2ISXDLG2CACNA2D1SEMA3C

Paper: PMC9126808
